Source: Rummagene, which extracts columns of genes from supplementary tables. Genes are given as human symbols even where the study used another organism, and not in the table's order.

Genes (176): AARS2, ABCD4, ACAD8, ACAD9, ACADVL, ACSF3, ADAR, AGA, AGK, AGL, AGXT, ALG12, ARSB, ATP5F1D, ATP5F1E, ATP5MK, ATP5PO, BOLA3, C1QBP, CHKB, CLN3, COA5, COA6, COG1, COQ4, COQ9, COX10, COX14, COX15, COX6A2, COX6B1, CPT2, CRLS1, CRYAB, CTSA, D2HGDH, DNAJC19, DOLK, DPM3, ECHS1, ELAC2, EPG5, ETFA, ETFB, ETFDH, FBXL4, FIG4, FKRP, FKTN, FLAD1, FOXRED1, FXN, GAA, GATB, GATC, GBE1, GET3, GLA, GLB1, GNE, GNPTAB, GRHPR, GTPBP3, GUK1, GYG1, GYS1, HADH, HADHA, HADHB, HAMP, HFE, HJV, HMGCL, HOGA1, HSD17B10, IDH2, IDS, IDUA, IFIH1, ISCU, ITPA, LAMA4, LAMP2, LMBRD1, MCCC1, MCCC2, MIPEP, MLYCD, MMAA, MMAB, MMACHC, MMADHC, MMUT, MRPL3, MRPL39, MRPL44, MRPS14, MRPS22, MRPS28, MT-ATP6, MT-ATP8, MT-CO2, MT-CYB, MT-ND1, MTO1, NAGA, NAXD, NDUFA10, NDUFA11, NDUFAF1, NDUFAF4, NDUFB11, NDUFB7, NDUFB8, NDUFS1, NDUFS2, NDUFS4, NDUFS7, NDUFS8, NDUFV1, NDUFV2, NPL, OXCT1, PARS2, PCCA, PCCB, PDSS1, PDSS2, PGM1, PIGT, PMM2, PNPLA2, POFUT1, PPCDC, PPCS, PRKAG2, PUS1, QRSL1, RBCK1, RNASEH2A, RNASEH2B, RNASEH2C, RPL3L, SAMHD1, SAR1B, SCARB2, SCO1, SCO2, SDHA, SDHD, SEC23B, SLC19A2, SLC22A5, SLC25A20, SLC25A3, SLC25A4, SLC25A42, SLC30A5, SLC40A1, SLC6A6, SMPD4, SURF1, TAF1A, TFR2, TKFC, TMEM126B, TMEM70, TPI1, TREX1, TRMT5, TSFM, UQCRB, UQCRFS1, VPS33A, XPNPEP3, YARS2
Column: 44321_2025_313_MOESM1_ESM.docx-0-Table_EV1_IEMbase_extraction_-_Cardiomyopathy_1

Paper: PMC12603204
